Source: Rummagene, which extracts columns of genes from supplementary tables. Genes are given as human symbols even where the study used another organism, and not in the table's order.

Genes (5): IGF2, PAPPA2, PIK3R1, STAT3, STAT5B
Column: 2359-4292-aem-63-06-0608.nxml--Gene
Caption: recently, expanding the genotype-phenotype correlations. Additionally, new genetic defects downstream of GH were described (**Table 2**)  New genetic defects of GH-IGF axis and their clinical featuresSTAT5BSTAT3PAPPA2PIK3R1IGF2

Paper: PMC10522240
